Paper: PMC11189775 (part 1 of 2)
Source: Rummagene, which extracts columns of genes from supplementary tables. Genes are given as human symbols even where the study used another organism, and not in the table's order.

Column: BPA-34-e13252-s001.xlsx-Quantified_OT_proteins-Gene_primary
Genes (1822): UBA5, SORL1, MAN2C1, CSE1L, CAPG, FBLN1, ITPK1, RPL22, GPD2, CFB, SEPTIN9, MAOB, MYL6, HNRNPUL2, SNCG, CTSH, ANK1, RAB5C, HNMT, AHNAK2, CYRIA, SAMHD1, C12orf57, TPM4, BPNT1, PALS2, RUVBL1, CNRIP1, VPS18, KRT10, SRSF2, EPM2AIP1, EIF4A1, FLOT2, GUK1, SLC2A3, STRN3, CNN1, ME1, CAT, EEF1B2, ASPH, MOG, DCTN4, MAP1A, ENDOD1, GAA, XRCC5, AKAP12, ACADS, NANS, CLIP1, CAPZB, HNRNPL, ADGRL3, AHSA1, CSNK2A1, GAN, MAT2B, ATG4B, ENTPD2, TBC1D17, PHF24, PCK2, RTN4, GNB1, STOML2, EPS15L1, PFDN2, GDA, ATP6V1D, HDHD3, ISCA2, ARF3, NAPRT, HNRNPA0, EIF4G2, ERO1A, DDX1, PHB1, STAT3, PDIA4, HSPB8, MBP, CDH2, GPX4, MAP2K4, RTN1, CAND1, PYGM, GATD3, GNB2, ERMN, CNDP2, ALDOA, SRP14, IQGAP1, TNR, PITPNM1, ATP1B1, NDUFA6, SEPTIN4, RAB10, TAGLN2, APPL2, SERPINA1, ACO2, FAM171A1, ACTR3, TSLIG3B, LAMA4, OXCT1, ASRGL1, GRIA2, TXNRD1, OSBPL11, DYNLRB1, NDUFS3, GMPPB, EPHX1, ETFA, RPS8, ACLY, MPZ, DAGLA, NFS1, FLNC, ITGA5, ESD, PPME1, UBE3C, SPTBN1, BCAT1, MCCC1, OGDHL, GNAZ, HP1BP3, VPS26C, ACACA, PSMD11, PDE2A, APOH, PSMB4, ACADM, PBDC1, TNXB, C1orf198, APOL2, TUBB3, FLII, PEBP1, PFAS, DNM1, TRIM2, CNP, EIF3L, SLC25A12, PA2G4, SORD, STON2, GART, CCT3, SLC32A1, MYEF2, SNTA1, SV2B, GGPS1, UBA3, PDPR, NCOA7, SRP72, ATXN10, KIFAP3, SMAD3, PPP1R7, STRAP, SV2A, PEF1, MFGE8, PSMB9, LDHA, IDH3B, CDH13, ITIH5, KPRP, SNX27, AKR7A2, ELOC, SMC3, NUP210, MYO1D, GRIPAP1, ENO1, RGS7, PRKCB, NPTN, ADH5, ALAD, TOMM70, SPECC1, PFDN5, MAPT, CMBL, SERPINA3, PRDX2, SNX9, LMNA, PICALM, COX5A, ATP1A3, PRKG1, APOC2, PSMC3, AK1, RPS6KA2, HNRNPM, C3, XPO1, PSMD6, BAG3, EIF3C, HYI, IRGQ, ANXA11, TPT1, ECPAS, NCAM2, ADAR, NONO, ACOT7, CSTB, GFUS, TAGLN, SKIC3, APRT, ACYP2, NEFM, BGN, RTRAF, DDRGK1, NDUFA9, GPSM1, CNBP, NDRG3, CTBP1, DKK3, TBCA, PPP1R1B, SYT1, RALA, ADPRS, SPTBN4, PUF60, LIN7A, AHCYL1, NDUFA13, CANX, NRXN1, PGAM2, CA3, HSPA12A, CORO1A, MCAM, RPL4, MAP2K2, ORM1, CACNA2D2, PIP5K1C, NDUFS7, TOM1, AQP1, TUBA4A, DUT, MYO6, PEX5, CD9, NCAM1, GLUD1, MMAB, PLAA, LANCL2, NACA, AASS, DCLK1, LMNB1, ETHE1, COTL1, RAB23, GPS1, DPYSL4, DST, TMEM245, STAM, HTRA2, KIFBP, PRDX1, NDUFA10, ITPA, STX1B, CTNNA2, ACAD8, TSNAX, MCCC2, KRT16, GMPR, BASP1, FMNL2, ALDH1B1, CRYM, OLA1, EXOC3, COL4A2, NDUFV1, PRPSAP2, NDUFA11, NQO1, TXNDC5, ENPP6, BSN, ABAT, TAGLN3, FASN, STMN1, PSMA6, TMOD1, IST1, HSD17B12, SEC23B, NRCAM, MYO5A, NDUFB8, AUH, LETM1, NTM, FKBP2, CLASP2, CNN3, DDOST, PSMD14, NAP1L1, COL1A2, RAB21, NEFL, GNAO1, PPM1F, PPP6C, RPS2, UGGT1, UROS, MARCKS, ANXA5, SCAMP1, DLST, SARS2, GPHN, TUBG1, NAGK, LDHB, MTMR10, RBP1, SH3BGRL2, CYB5R3, ANK2, LAMA2, NPTXR, MAG, PPP3CB, FARSB, IMPA1, GSTM2, NDUFV2, SLC25A13, EIF4A3, PARK7, UQCRH, EFTUD2, CUL2, TARS1, KIF2A, PRKAR1A, RAB7A, GJA1, SNTB1, NME2, ATP6V0A1, NOMO2, UBA1, MPI, DAAM2, MATN2, PDIA3, SNRPD1, OTUB1, KRT1, CTNNA1, ACAD9, SNX12, QKI, TNS1, UBXN6, ERAP1, PPID, CD163, PSMA4, NIF3L1, ILK, AP3D1, HSDL2, MPP2, LRRC47, YWHAH, KARS1, PTGDS, LSAMP, GNAI1, RAB28, ALDH4A1, DCD, SPTB, SCP2, ARHGDIA, CAPN5, TXNDC17, PSMD1, UGP2, AMPH, CYRIB, DDAH1, SLC3A2, DHX9, ATIC, MAP6D1, SKP1, C4BPA, AMPD3, PLPBP, AGRN, FGG, TACC1, PITHD1, MAPRE2, VARS1, UBE2K, PSMA5, CORO7, GUCY1B1, PCMT1, TPPP3, MAPRE3, HIBCH, SEPTIN2, CAMK2G, ILF2, PMVK, DMD, SHMT1, MYH14, SRM, PLIN3, ITSN1, BCR, HP, SERPINF1, ARHGAP1, ATP1B2, OAT, TMPO, RAB6A, DNM3, PPAT, ANXA1, ATP5F1B, CADM2, APPL1, PHB2, DDAH2, ALCAM, GH1, RMDN3, SQSTM1, PCBP1, LANCL1, SEPTIN8, SLC25A24, SYNCRIP, KRT6A, DNM1L, RGN, SEC24C, PGK1, RTCB, LMNB2, CA1, KIF21A, NEO1, PRXL2A, OGA, NTPCR, NHLRC2, DLAT, STXBP3, RAB5A, ILF3, RAB35, MPC2, AFG3L2, SLC44A1, ATG3, SH3GL3, RANBP1, CAPZA1, ARVCF, NAXE, NARS1, COX6B1, CST3, HDHD2, LASP1, DBI, USP7, MTSS2, AKR1C1, ALDH16A1, PREPL, KRT5, RIDA, TRIM36, UBE2M, ACAT2, DPP10, MBLAC2, NADK2, RELA, TECR, SNAP91, BRK1, IGSF1, NIT2, GABARAPL2, F13A1, NNT, HNRNPR, ITIH4, PRKACB, FERMT2, SEPTIN10, PPIL1, CCT6A, SUCLG2, ARPC2, CKAP5, VTA1, RAB18, COX5B, HBB, QDPR, UFL1, PCCA, TOMM22, MSN, NECAB2, VAC14, APOB, RABEP1, RHOC, CISD1, RBM12B, PCBD1, AK5, UTRN, ABCA8, SPATA20, AK2, C1R, PTGR1, PGD, UQCRB, GUCY1A1, CD109, MARCKSL1, AP2B1, PSMA7, ACY1, PGM1, EIF2AK2, PDXP, TOMM40, PTGR2, CADM3, TBC1D24, DDT, NEBL, NAP1L4, PNPO, SCCPDH, H2BC21, TUBB6, CPNE3, PRDX5, CSRP2, CRAT, ATP6V1H, PDIA6, BCKDHA, ATP1B3, HPCAL4, SLC25A5, LRRC40, SDR39U1, PDE12, KIF5B, VWF, BCAT2, KRT14, HADH, DYNC1LI1, PLEKHB1, SEPTIN3, TRIM47, DCN, DHRS4, CP, SUCLA2, DPP7, SNRNP200, TCP1, RGS10, SNCB, ESYT2, NSF, MVP, PDLIM3, SLC4A1, COPS4, PSMD8, OGN, SYN1, TIPRL, TXNL1, NDUFA8, APCS, KCTD12, GNAS, BLVRA, HNRNPA3, ENOPH1, NIPSNAP3A, NUDT5, HAPLN2, LONP1, CD14, ANKMY2, HNRNPU, TTLL12, HDLBP, VPS26A, PGP, TMED10, RAB11B, NAXD, PSIP1, TKT, UCHL3, PSMC2, PLCL1, MACROD1, RUFY1, LGALS3BP, DPP3, ALDH5A1, ERP29, KRT17, H2BC13, ATP6V1A, CCT4, SRR, SEC22B, NDUFA2, PTBP1, CNTN1, VIM, UBA6, STAT1, NAPA, CCT2, PHYHIPL, FGB, TGM2, DCXR, ASMTL, CRABP1, MON2, LCMT1, GYS1, EEF1D, PTPRS, ANXA2, EIF3E, FCSK, VPS45, CORO1B, HYOU1, PRKAR2B, BDH1, PACSIN1, HIBADH, PIK3R1, VPS51, SLC12A5, NHERF1, RAB8B, EXOC2, NID1, MTCH2, CORO2B, LGALS1, PSMD12, USP47, ARCN1, RAB8A, ITIH1, GAPVD1, THBS1, ICAM1, PPP2R2A, AIMP2, VCAN, CALR, ANK3, AP2A2, EIF4E, ARHGDIB, MAP6, PLCB1, DPYSL5, KIF5C, GNAQ, CCT8, TRAPPC2L, TRIM3, TBCE, HNRNPH2, HNRNPC, CMPK1, RPL7, SARM1, PGAM1, PHPT1, RANBP6, RABL6, ECH1, RAB5B, COPA, RPS6, DDX6, LARS2, CACNA2D1, PPT1, SERPINH1, DIP2C, BSCL2, RAB27B, AAMDC, ALB, C1QBP, RPS27L, GSTK1, COPS8, ATP1A1, CLU, RRAS, BLVRB, ATP2A2, GOT1, MTAP, ATL1, ELMO2, RPL14, NIPSNAP2, HSPE1, USO1, SERPINB1, SH3GL1, YWHAQ, NUMA1, RPS3, GATM, GET3, MIF, LAMC1, STX1A, TTR, HSPA5, PCYT2, FN3KRP, MYOF, GSR, ACOT13, NIPSNAP1, CROCC, SERPINB9, PRKAR2A, HSP90AB1, SLC17A7, SNX18, KPNB1, APEH, PPA1, WDR91, SNX4, CASK, YWHAE, MDH1, GNG2, GSDME, CAPN1, TBCD, PSMB6, DMWD, ERC2, PSMC5, PSMD13, BID, GGT5, CTSD, PRMT5, KANK2, CNTNAP2, APMAP, ACTR2, ATP5F1A, CARNS1, DSP, CFL2, OXR1, STAT5A, LCP1, ACO1, PDCD6, TALDO1, IDH3A, SUCLG1, ATP5MF, SDHB, SCRIB, PHKB, INPP1, RNH1, PLEKHA7, ME3, PADI2, ITGAV, PLXNB1, SRSF1, GPM6A, GAP43, ATP5MG, KPNA3, CAPNS1, GMPS, EIF5, BSG, IDH3G, SRI, PSMB3, YWHAZ, LLGL1, HOOK3, CRYAB, PSD2, ARPC3, SEC31A, SYNGAP1, VDAC1, PTPRF, NOVA2, PRKCSH, S100B, ITGAM, NAMPT, ZYX, CTTN, MAPK8IP3, PFKL, DNAJC7, LUM, EPHX2, NUCLEOLIN, NCKAP1, NDUFA5, EHD1, CRKL, OPLAH, PRRT2, UBXN4, CBX3, ITGB1, MICOS13, DMXL2, PLXNB2, SRPK2, CPPED1, XRCC6, ARL3, PALLD, PFKM, TMOD2, SH3GLB1, PPP3CA, TPI1, FABP7, AKR1A1, SCGN, SPART, EEF1A2, EFHD2, PFKFB2, ERBIN, IMPDH2, SUMF2, HPX, GARS1, PREP, ACAN, PAFAH1B3, SORBS1, USP5, GCLC, PTPRD, OGDH, COMT, NDUFS5, NDUFA7, ACAA2, GLO1, MRI1, MYO1E, NES, CYFIP2, BKGD, HSPA2, PANK4, CZIB, VPS35, DDX3X, GSTT2B, SHTN1, COL18A1, ATP1A2, PACS1, PTGES2, USP9X, PTPRZ1, PPIA, RACK1, CDK5, LHPP, CTSZ, SYNE1, EHD3, DARS1, AGT, PTER, FLOT1, SH3BGRL, RPS12, STIP1, LRRC4B, GSTP1, ARHGEF6, HNRNPA1, PDHX, FXYD6, MACROH2A1, HEPACAM, G6PD, FN1, COPB1, MMS19, GDI2, EEF2, AGL, SERPINB6, BCL2L13, XPNPEP1, SF3B3, COQ9, OSBPL1A, APOD, RAB3A, SFXN3, RPS27A, NCEH1, ANKFY1, COL14A1, PSMB7, TST, AP2A1, SPTBN2, CCT5, GNG12, CSDE1, AQP4, GCSH, TIMM9, MAP2, PSMA1, OLFML1, ATP5PB, GMPR2, STX7, RABGAP1, LRSAM1, FGF1, P4HB, OSTF1, YWHAB, SFXN1, VPS4A, PTPA, FLNB, DYNC1H1, PLCG1, FKBP4, ARL2, GLOD4, PPP2R1A, COX6C, GLS, PDXK, HNRNPH3, NCAN, ROCK1, CADPS, PPP1CB, RAB14, CUL3, VAPB, TARDBP, RPLP0, RPSA, GNA11, RHOA, ATP5PO, AASDHPPT, PSAP, MX1, ERLIN2, ME2, MTHFD1, GPD1, HNRNPD, ADAM10, TPP2, PRKCA, BCAM, SUB1, PDHB, LIPE, GTPBP1, TKFC, FAHD1, PGM2, UBE4A, SIRPA, PSMB5, EIF3I, HSPA4, NT5E, SLC25A1, WASF1, SRXN1, UQCRC1, EPS15, HSPA4L, DBNL, GSS, FARP1, KCTD21, EHD2, FSCN1, GNPDA1, PSMD3, HSP90AA1, FABP5, PREX1, NAPG, NUDT16, PEPD, RPA3, HPRT1, CADM4, TPM1, UBE2V2, ICAM5, AKR1C3, PLXNA4, PSPC1, RPL30, TINAGL1, CAVIN2, NFASC, GCDH, SORBS2, HIP1R, OCIAD1, PFN1, NDUFS8, PSME2, GSTM5, YARS1, PTMA, PTGES3, LRRC57, TPP1, ACSF2, COPS7A, ACAA1, CHMP3, VAT1, UPF1, PRKCG, PAFAH1B2, NF1, DDX17, NCKIPSD, BCAS1, SRSF7, SGIP1, CES1, WARS1, FIS1, DMTN, NBAS, H1-2, PFKP, EXOC4, CAPS, MAPRE1, HSD17B10, ASPA, BTN3A3, GDAP1, PLCXD3, QNG1, PYGB, CALB2, PPIB, PSMA2, ENAH, ATG7, ST13, LRPPRC, PEA15, PRELP, PRPSAP1, CCAR2, CAMK2A, ETF1, NID2, DGLUCY, SMCHD1, CPT2, HAPLN1, TIGAR, FARSA, RAN, COXFA4, PARVA, MLC1, NDUFS1, HSPB1, NOS1, DIAPH1, MT-CO2, ETFB, LSM6, MVD, GOT2, HUWE1, KBTBD11, ALDH1L1, SBF1, AARS1, HSD17B8, SAA1, PSMD4, EIF3B, WDR1, TUBB, ANXA7, CPE, ACADVL, RPS7, NDUFS6, PPM1B, ATP5F1D, SNX2, GLUL, ACP1, RAD23B, PHGDH, HNRNPK, HACD3, SNCA, SLC1A2, APOE, WDR47, PLP1, LGALS3, MAP1B, NDRG4, ADK, RBKS, RUFY3, ADSS2, CLTB, ATAD3A, ACSS1, CAMK2B, NCSTN, TUBB4A, CARS1, EIF3F, FDPS, FGA, TNPO1, TPPP, ANKRD29, WASHC2C, BDH2, HSPH1, AIDA, RSU1, SMS, DPYSL2, PCSK1N, GLTP, CADM1, EIF4G1, CRIP2, CAPZA2, FBXO2, CPSF7, LIMCH1, PPP1R12A, VAT1L, XPO7, ARHGAP44, HMGCL, GSTO1, PNPT1, PC, TYMP, TIMM50, BCAN, VCL, PTK2B, GRHPR, MRC2, SYNPO2, RPL12, PPA2, KLC1, PURA, GLIPR2, CTNND2, KIF3A, DAG1, ATAT1, OMG, APEX1, EPM2A, COPS2, PI4KA, ATP5PD, COL12A1, MAP3K5, RAB1B, TBC1D15, SYP, SRGAP2, GPRIN1, KRT2, ITIH2, HADHB, AP3B2, PTPN23, COPB2, SLC4A4, CPNE6, SLC44A2, PLXNA1, ANLN, PIP4K2B, HIP1, WFS1, SEPTIN5, H2AX, CHMP4B, CD59, AP2M1, TIMM13, NRBP1, MDH2, FKBP15, AAK1, PKM, COASY, NDUFC2, YKT6, MAPK1, PRCP, TBCB, LY6H, SCIN, AP1G1, SEC16A, PON2, ARRB1, EIF6, NAPB, SEPTIN7, TWF1, ALDOC, ACSL1, UBE2N, SH3GL2, LAMA5, GNAI3, ALDH1A1, DCLK2, NT5C2, PAK2, CLTA, SEC14L2, PSMC6, ALDH7A1, SHPK, CHL1, CLIC1, PUDP, CCNY, CDK5RAP3, UBQLN2, HK1, CD81, A1BG, PIR, PKN1, SYNJ1, MYH11, LZIC, RPN1, MATR3, PRDX6, BANF1, EZR, RUVBL2, WDR48, PSMB1, TLN1, BAIAP2, KYAT3, PGM2L1, CRYL1, SEPTIN11, PHKA1, A2M, HBD, FAF1, CORO1C, ALDH9A1, PCDH1, AK3, CRYZ, DPYSL3, CYCS, GFM1, CPNE1, MYO1C, CPNE2, FLNA, HSPA8, BBOX1, LAP3, DES, HMOX2, CCDC22, DCTN2, SVIP, PLS3, IGSF8, SOD1, CAB39L, CHCHD6, PIN1, SORT1, CACYBP, ANXA3, FKBP1A, LPP, NDUFB4, SEC23A, GNAI2, SERPINC1, IGSF21, MAOA, ABR, CCT7, IARS2, PPIF, ECHS1, RAB3GAP2, ECHDC1, PAK1, RAB4A, TF, PSAT1, ACAT1, TFRC, GSPT1, PAFAH1B1, ATP6V1G1, BIN1, ACTN2, PLCD3, ENO2, DYNC1LI2, ASAH1, AK4, SPR, TRIM28, PSMA3, ARL6IP5, ACSL6, C1QC, HAGH, CAP1, RO60, KYAT1, DECR1, DIRAS1, SYNPO, SCRN1, DDB1, INA, HSP90B1, TTYH1, VSNL1, UBE2O, CAPN2, MYH10, S100A11, ACTA2, NHERF2, ITPRID2, PGM5, SDHA, PSMC4, ALDH2, CD74, FNTA, ISYNA1, DBN1, UBE3A, LYPLA1, PNP, INF2, ADD2, SCFD1, PSMD5, EPDR1, SNX3, YWHAG, BZW1, DYNC1I1, GSN, GNB4, CTNND1, STXBP1, NDRG1, PAICS, OGT, NDUFB10, PI16, CBR1, PRKDC, ACTR1B, FMOD, RAB2A, COL1A1, EPB41L3, COL4A1, ITGB4, AMER2, PSME1, IPO9, ISOC1, APOA1, GMPPA, IARS1, PDCD6IP, CDC42EP4, POR, ESYT1, ACTR1A, PPP1R21, KIAA0513, GRB2, STRN, ADAM22, SSBP1, RDH11, UQCRFS1, CA2, HSD17B4, SLC25A3, NPM1, HACL2, DCAKD, CASKIN1, PGLS, GC, SEC13, PTPN11, PACSIN3, GPX1, C9, RPS16, SDSL, ABLIM1, PDHA1, FUBP1, DCTN3, TMT1A, CPS1, ACADSB, PGRMC2, ATP5F1C, ASS1, AP2S1, RPA1, ROCK2, SNX1, CLIC4, VPS13C, TUBA8, TRAPPC9, LRP1, WASHC5, DOCK4, ABHD14B, IQSEC1, NUDC, PHYHD1, RAB6B, ECI1, DNAJA2, PABPC1, JUP, ARHGEF2, PRKCE, GNA13, NCDN, NPC2, YES1, NECTIN2, SARS1, EMC1, S100A16, TLN2, ARPC1A, LARS1, USP11, PALM, CIRBP, LAMB2, NDUFB11, HINT2, ATP6V0D1, HNRNPA2B1, DLG1, GPT, DDX39B, MPST, CLTC, ITGA3, MYLK, RAC1, PMP2, ACTN1, ARPC4, SLC25A22, NLN, F3, STOM, IDH2, MYO18A, SIRT2, RMDN1, CEND1, CYFIP1, TOP2B, HARS1, GFAP, ACTN4, CD44, TRAP1, L3HYPDH, CAVIN1, PCCB, WDR77, UCHL1, WDR44, SAFB, SH3GLB2, CGNL1, SLC1A3, HDAC6, HADHA, RPS21, NPEPPS, PSMD2, CDC42BPB, AMPD2, MARS1, HSPD1, KHSRP, LAMA1, DNAJC6, RAP1GDS1, ALDH6A1, RARS1, CSRP1, EXOC7, PGM3, FAH, CS, TRIO, NQO2, RNPEP, MYH9, PRAF2, PURB, SOD2, USP14, GNL1, VWA5A, SRCIN1, ATP6V1B2, WASHC4, EIPR1, UBAP2L, DLD, ATP6V1F, WDR7, SKIC2, VCP, IDH1, AKR7A3, SNU13, SGTA, MPDZ, ARL15, PCYOX1, EIF5A, KRT9, BAG6, GAPDH, VTN, NTRK2, TOM1L2, COX4I1, NLRX1, PDP1, ATP5ME, AHCY, NUTF2, EEF1A1, GSTM3, PIP4K2C, GPI, ACTG1, OPALIN, SLC25A11, DPP6, KIF1A, EIF3A, GSTT1, HSPA1B, FH, GALK1, SERPING1, ISOC2, RANGAP1, TPM2, COL6A1, NDUFS2, SND1, SFPQ, TUFM, UCHL5, PCBP2, NIT1, CCDC6, CAP2, GRSF1, VBP1, AIFM1, DNAJA1, S100A1, VPS11, PGRMC1, PRDX3, L1CAM, AKR1B1, MMUT, PIP4K2A, IVD, SKIC8, QPRT, NCS1, CBR3, ASTN2, DNAJB2, RHOB, COPS6, GALE, ATP6V1E1, UBA2, CKB, NRBP2, HSPG2, RPN2, DSTN, VPS29, MAT2A, CRABP2, UQCRC2, SUGT1, DUSP3, GLRX3, EIF4A2, COL6A2, RDX, HEBP1, TJP1, ADD3, PPFIA3, PDLIM5, ITGA6, CAMK2D, THOP1, VPS41, CTNNB1, ATP5MK, SELENBP1, OPA1, EPRS1, HSPA9, CAD, DCTN6, AHNAK, PBXIP1, MAP4, EML2, HINT1, FN3K, JAM3, AP3S1, NAE1, THY1, NEFH, EPN1, HSDL1, PARP1, VDAC2, PRODH, GCN1, GYG1, APP, EHBP1, FHL1, HGS, IPO7, TTC7B, ATP8A1, TRMT112, ABHD10, LAMTOR2, ANXA4, EEF1G, GDI1, CAMKV, XPOT, RPH3A, IFIT3, TAOK1, MAPK3, MLF2, DLG4, FKBP8, RRBP1, CNTNAP1, IPO5, ITGA2, PSMB2, ATP6V1C1, TBC1D9B, SSB, CNTN2, ANXA6, AARS2, NDRG2, SOD3, ADGRL1, LTA4H, CTSB, KTN1, AMBP, COX7A2

Column: BPA-34-e13252-s001.xlsx-AD_vs_C_all-Gene_primary
Genes (196): C9, TAGLN3, NID2, STX7, TUBA8, GABARAPL2, GLS, SYP, DPYSL4, PKM, LAMA5, CNTNAP1, LMNB1, S100A11, GPHN, BGN, CAMK2A, SYNPO2, AKR1C1, SERPINB6, GPSM1, NEO1, BCR, CAPZB, YWHAG, AK5, EEF1A2, GFAP, NPTXR, SH3GL2, COL6A1, VIM, BASP1, TUBB6, LAMC1, SYT1, SYN1, ADGRL1, ISYNA1, KRT1, NEBL, SERPINH1, PACSIN1, CRIP2, EXOC3, PGM2L1, SGIP1, NACA, LANCL2, IDH2, COL1A2, COXFA4, NCDN, SLC17A7, SELENBP1, PDLIM5, ROCK1, CLTB, INA, PALM, CNBP, VCL, HSPB1, LGALS3, TUBA4A, SEPTIN5, HPRT1, PDXP, NDUFC2, DNM3, CPNE1, ADD2, MSN, GDAP1, FLNB, ALDH16A1, CD109, TLN1, OMG, DCD, SPECC1, CYCS, COL14A1, AKR7A3, VCAN, CNN3, CEND1, CD14, VSNL1, PPP1R12A, MFGE8, CALB2, HSPA12A, CASK, ANXA5, SORBS1, LAMB2, CRAT, SYNGAP1, FABP7, NDUFB11, COL4A1, PLCB1, SYNPO, SNCG, CHL1, LCP1, APOH, GAP43, PDE2A, SPART, ESD, CDC42EP4, TUBB, TAGLN, PRELP, STXBP1, NDRG4, CDH13, CAMK2B, PSMD14, EIF6, NDUFB8, SNCA, STX1B, MYL6, EHD3, SHTN1, COX7A2, TAGLN2, USP7, STX1A, PPIF, PPA2, COL4A2, TNS1, ITPA, NEFL, HNMT, NID1, CDK5, ABLIM1, COL18A1, COL12A1, OLFML1, ITGAM, FLNA, DMTN, PTGES2, SCRN1, CAPS, NEFM, HPCAL4, TINAGL1, CISD1, HK1, EPB41L3, PPP3CA, CTSH, CAP2, ITIH1, CLIC1, PAK1, RPL7, FGF1, PGP, PCMT1, SCIN, NSF, CD44, RHOC, RAB3A, PALLD, DCN, BCAT1, ANXA4, DNAJC6, OPALIN, LMNA, CAMK2G, HAPLN2, SERPINB1, NAMPT, ANXA1, PDLIM3, ATP1B1, PPP1R1B, FMOD, EHD2, SOD3, HSPG2, ZYX, ANKRD29, COL6A2, ANXA2, UCHL1

Column: BPA-34-e13252-s001.xlsx-Braak_I-II_vs_C-Gene_primary
Genes (114): COL4A2, LCP1, SRSF7, GNL1, SORBS1, MYH9, VTN, ADAR, PPP1R12A, VAT1L, AK5, MYH11, EIF4A3, FLNA, CDC42EP4, NF1, PSMD8, CPT2, ACTN4, GART, KRT1, RAC1, ACTN2, H2AX, RPL12, EHD2, CPPED1, AGRN, PTBP1, PPT1, TGM2, ANKMY2, SRSF2, CANX, ANXA4, SRP14, ITPRID2, BDH1, HNMT, COL6A1, LPP, NDUFC2, RPL7, SAFB, GJA1, TPP2, TAGLN, QPRT, RAB7A, ARL2, RAB8A, RPS27L, NLN, ENPP6, CYCS, TRIM3, F13A1, TUBB3, COL1A2, C1R, SLC25A1, LIPE, PCMT1, GNPDA1, LRRC57, LMNA, PCK2, PDLIM3, GNG12, S100A11, SGTA, PKN1, CD9, LARS2, CNN3, AKR7A3, SPTBN2, LRRC40, MAPK8IP3, CRIP2, SLC44A1, EXOC3, NID2, ITGA5, KIFBP, PARP1, OXCT1, GAPVD1, GLIPR2, ZYX, CSRP1, LASP1, COPB2, COL18A1, RPS2, AASS, PPP1R1B, ALDH16A1, PPA2, MAP4, NEBL, TUBB, HDLBP, ERC2, FN1, OAT, TINAGL1, RHOC, UCHL3, AP2M1, CD81, DIAPH1, TBCD, PSMB4

Column: BPA-34-e13252-s001.xlsx-Braak_III-IV_vs_C-Gene_primary
Genes (144): BSG, PKM, COL6A2, SPART, KRT2, GAPDH, BASP1, HSDL1, TINAGL1, SKIC3, SNX9, UPF1, BKGD, SNCG, NDUFB8, USP7, PA2G4, RPS3, CHCHD6, TST, GSTT2B, LAMB2, MVP, ALDH16A1, LRPPRC, SARS2, RHOB, ARHGDIB, SERPINF1, SNCB, MAPRE3, ELOC, GAP43, NOS1, FGG, UBAP2L, LSAMP, ACAT2, SEPTIN11, UGGT1, GNB2, NDUFB11, IARS1, GCDH, EIF3B, SPECC1, DIRAS1, GABARAPL2, PPIA, ACAA1, MARCKS, PDE2A, LDHB, NOMO2, COL12A1, EIF4G2, BZW1, ADK, MBLAC2, MAP6, RPL7, NME2, ABCA8, RAB18, AKR7A3, SLC44A2, RAD23B, USP11, TPT1, YWHAE, C9, YWHAB, BLVRB, BRK1, NHERF2, PITPNM1, XPO7, SYNPO, HSPD1, FSCN1, CCT7, COL6A1, SH3BGRL, FNTA, FLOT2, RDH11, HNRNPR, GPRIN1, CDC42BPB, GPHN, PSMB4, APRT, BCL2L13, FCSK, ATP1B2, SH3GL3, COX4I1, SIRT2, NID2, PALM, CD109, KRT17, LGALS3, PPP1R1B, ECI1, BDH2, KIF5C, FLNC, YWHAQ, STAT5A, ACADM, RAB6B, UFL1, SARM1, VCL, TAGLN3, CNTNAP2, CPNE1, TSNAX, PSPC1, NPM1, RRBP1, SYNCRIP, NFS1, TXNRD1, ADH5, PNPT1, NUTF2, NTRK2, AARS2, HNRNPU, DNAJB2, CTTN, SH3GLB1, COPB2, LYPLA1, GMPS, HEPACAM, OMG, ITPA, TBC1D17, CAPZA1, VPS41, RGS10

Column: BPA-34-e13252-s001.xlsx-Braak_V-VI_vs_C-Gene_primary
Genes (329): NDUFV1, FLNB, RSU1, AP3S1, SH3GLB1, STX1A, NQO2, HNMT, PDHB, CTTN, CAMK2B, GYG1, PFKP, PDE2A, UBQLN2, ZYX, MYL6, APOH, SEC16A, BLVRB, MFGE8, SLC17A7, ASMTL, STXBP1, RAB3A, DPP7, SYP, LMNB1, SELENBP1, COX6B1, CDH13, ISCA2, CLIC1, AMPH, IDH3A, DSP, PACSIN1, MAP2, ANXA5, IRGQ, ITIH1, EPB41L3, SAFB, PTGR2, NUDC, CARNS1, HSPA12A, NPTXR, CPNE1, FAH, PGM2L1, PIP4K2C, CYCS, PDXP, ANXA1, DPYSL5, CSNK2A1, DCD, HAPLN2, RAB2A, TPT1, LAMA2, GOT1, CYRIB, MSN, ANXA4, PGM2, ATP6V1H, AP2A2, AGRN, CRYM, GNG2, ATP6V1B2, NIPSNAP1, TUBB4A, LAMB2, SFXN3, CNTNAP1, NDUFS1, SYT1, EPHX1, YWHAG, LANCL2, PIN1, CNN3, ACSF2, LIPE, LAMA1, TAGLN3, LGALS1, NEFM, SYNGAP1, ATP1A1, PLCXD3, TUBA4A, RUFY3, OGT, KIF3A, NDUFA5, UBE2M, UQCRH, GNAZ, SOD2, SNCA, SDHB, AK1, HPRT1, PSMD14, DNM1, CAMK2G, OXCT1, HPCAL4, SH3GL2, CNBP, ANXA2, CAMK2A, DNAJC6, COX7A2, ARPC1A, DPYSL4, GJA1, NAMPT, TUBA8, TUBB6, TLN1, HSPB1, ATP5F1A, EHD3, DUT, SLC25A5, BPNT1, NID1, IDH2, GATM, VCAN, AKR1C1, SH3GLB2, OLFML1, MATN2, ATP6V1D, ACOT7, MAP1A, PLCB1, MLC1, SAA1, LMNB2, C4BPA, BKGD, SPART, BCR, NDRG4, GAP43, L1CAM, CAPZB, OPLAH, EPN1, PIP4K2B, SYNPO2, SNCG, PTGES2, AP2A1, TPPP, DNM3, NDUFB8, BASP1, COL12A1, CNTN2, RELA, GSTP1, CLTB, NDUFB11, INA, STX1B, ISYNA1, CROCC, LTA4H, PTPRZ1, NSF, APCS, ILK, PRKAR2B, LMNA, SFXN1, CNTN1, HK1, KIF2A, UBXN6, COTL1, BCAT1, LGALS3, NEFL, VSNL1, ICAM5, FXYD6, DDAH2, MAPRE1, PRDX1, COXFA4, GDAP1, PDHA1, SPR, AK5, TACC1, LCP1, DDX17, ME3, PGD, PAK1, VPS18, BAIAP2, SLC25A12, USP47, PPME1, SRSF1, AP3B2, PKM, ICAM1, ABLIM1, EEF1A2, HP, GMPR2, GNAO1, CRAT, SORBS1, CTNND2, ESD, EML2, ATP6V0D1, TKT, CSRP1, SLC1A2, TECR, CAPNS1, PALLD, PDLIM5, CRIP2, SGIP1, SYN1, DDOST, SORD, ANXA11, FABP7, ADH5, FN1, BCAN, FGF1, SERPINB1, ADGRL1, IGSF8, ATP6V1A, COL1A2, ADD2, CGNL1, ATP1B1, SLC25A22, TUBB3, DCN, NAPB, PDLIM3, CDK5, RHOC, TUBB, CAMK2D, IDH3B, GFAP, SNAP91, PRKACB, NDUFB4, UCHL1, DMTN, FLNA, ATP1A3, ADAR, ANKRD29, RAD23B, SERPINB6, MTSS2, SEPTIN3, KANK2, CDC42EP4, ALAD, UQCRC2, VIM, TNR, NCDN, TOM1L2, LGALS3BP, NUDT5, ALDH16A1, NDUFA13, CNRIP1, MAG, DAGLA, SLC2A3, SNTB1, SEPTIN5, CP, CAP2, PLIN3, TAGLN2, GPSM1, NDUFS3, PRCP, AP2B1, COL6A1, SAMHD1, MDH2, SERPINB9, ITGB1, CTSH, NEBL, SCRN1, NDUFV2, C12orf57, GLS, IDH3G, ROCK1, SHTN1, ATG4B, UBXN4, PCMT1, ITPA, NDUFA11, HSPB8, S100A11, ALDH9A1, RTN4, DNM1L, CD44

Column: BPA-34-e13252-s002.xlsx-INITIAL_AD-Gene; BPA-34-e13252-s004.xlsx-ALZdata_OT_Braak_I-II-Gene
Genes (111): RAB7A, PARP1, GNPDA1, RPS27L, ANKMY2, ACTN4, SLC25A1, EHD2, SAFB, CPPED1, RPS2, PCK2, ANXA4, CRIP2, TAGLN, HDLBP, GNL1, TRIM3, SGTA, NLN, ZYX, EXOC3, GNG12, AASS, COL6A1, ITGA5, PCMT1, LIPE, GJA1, LPP, TPP2, FLNA, CPT2, COPB2, RHOC, PPT1, GAPVD1, COL18A1, VAT1L, TGM2, ERC2, TUBB, SORBS1, S100A11, COL4A2, MAP4, AP2M1, RAB8A, PSMB4, ADAR, ARL2, CSRP1, COL1A2, MYH11, SPTBN2, MYH9, GART, PTBP1, RPL7, CDC42EP4, SRSF2, F13A1, EIF4A3, PPP1R12A, C1R, CD81, LCP1, OAT, LMNA, SRSF7, PDLIM3, SLC44A1, AKR7A3, CYCS, OXCT1, NID2, MAPK8IP3, HNMT, KRT1, AGRN, ALDH16A1, LASP1, ENPP6, LARS2, AK5, UCHL3, TBCD, BDH1, PPP1R1B, NEBL, LRRC57, FN1, DIAPH1, LRRC40, NF1, PPA2, VTN, CNN3, TINAGL1, SRP14, RAC1, QPRT, TUBB3, PSMD8, RPL12, CD9, GLIPR2, CANX, NDUFC2, ACTN2, PKN1

Column: BPA-34-e13252-s002.xlsx-INTERMEDIATE_AD-Gene
Genes (139): HSDL1, HSPD1, RHOB, LAMB2, RAB18, KRT17, TINAGL1, HNRNPR, PSMB4, DIRAS1, BSG, NPM1, LGALS3, GAPDH, KIF5C, ECI1, NDUFB8, GMPS, SIRT2, SPECC1, TAGLN3, HEPACAM, PPIA, CPNE1, VPS41, FNTA, SKIC3, BZW1, CTTN, NME2, OMG, CHCHD6, SH3BGRL, FGG, PALM, XPO7, AKR7A3, ACAT2, COX4I1, FLOT2, NFS1, ACADM, YWHAQ, PKM, LYPLA1, ADH5, ABCA8, MARCKS, RAD23B, NUTF2, RDH11, LDHB, COL12A1, BCL2L13, ADK, SERPINF1, MBLAC2, CD109, EIF4G2, HNRNPU, BLVRB, NID2, COPB2, USP7, RPS3, UGGT1, CDC42BPB, APRT, ATP1B2, RAB6B, ALDH16A1, EIF3B, NOS1, USP11, C9, PITPNM1, DNAJB2, MVP, SNCG, PPP1R1B, TST, RGS10, CCT7, PDE2A, GPHN, NOMO2, TSNAX, GSTT2B, KRT2, MAPRE3, SNX9, LRPPRC, NHERF2, ARHGDIB, NDUFB11, STAT5A, BDH2, PSPC1, VCL, YWHAE, CAPZA1, BKGD, UFL1, PNPT1, SYNPO, RRBP1, SH3GLB1, COL6A1, GNB2, YWHAB, TXNRD1, SNCB, GCDH, SARS2, GPRIN1, SLC44A2, COL6A2, MAP6, ACAA1, TPT1, AARS2, TBC1D17, SARM1, NTRK2, SYNCRIP, LSAMP, BASP1, GAP43, FSCN1, BRK1, RPL7, GABARAPL2, FLNC, SH3GL3, CNTNAP2, ITPA, UPF1, PA2G4, UBAP2L
